Paper: PMC12202452
Source: Rummagene, which extracts columns of genes from supplementary tables. Genes are given as human symbols even where the study used another organism, and not in the table's order.

Column: Table_1.xlsx-Sheet1-Gene
Genes (38): S100A12, IL1B, PI3, IL24, GZMB, GREM1, SAA1, CXCL3, IDO1, CCL19, MMP9, CXCL10, SERPINA3, FGR, DEFB4A, CD79A, C3, CXCL1, CCL22, CCL18, DUOX2, CXCL9, IL13RA2, S100A9, FCGR3B, STC1, LCN2, CCL4, S100A8, LTF, AQP9, MMP12, CCL3, PTGDS, TNC, CXCL13, CXCR2, FCGR3A

Column: Table_2.xlsx-Sheet1-Gene
Genes (5): DUOX2, LCN2, TNC, GREM1, CCL18
